Source: Rummagene, which extracts columns of genes from supplementary tables. Genes are given as human symbols even where the study used another organism, and not in the table's order.

Genes (7): CD14 CD163 CD68 CD86 MRC1 PDPN PECAM1
Column: ott-17-1117.nxml-Table_1-IHC_antibody

Paper: PMC11585989
